Paper: PMC9399107 (part 9 of 9)
Source: Rummagene, which extracts columns of genes from supplementary tables. Genes are given as human symbols even where the study used another organism, and not in the table's order.

Column: 41467_2022_32627_MOESM5_ESM.xlsx-CellMarkers_in_main_cell_type-B_cells
Caption: 30 to 100, according to the cell numbers. Subclusters expressing contradictory markers (Supplementary Data **2**)  Supplementary Data 2
Genes (5): BANK1 CD19 CD79A MS4A1 VPREB3

Column: 41467_2022_32627_MOESM5_ESM.xlsx-CellMarkers_in_main_cell_type-Endocrine_cells
Caption: 30 to 100, according to the cell numbers. Subclusters expressing contradictory markers (Supplementary Data **2**)  Supplementary Data 2
Genes (8): CHGA EPCAM KRT18 KRT19 PCSK1N SCG3 SCG5 TTR

Column: 41467_2022_32627_MOESM5_ESM.xlsx-CellMarkers_in_main_cell_type-Epithelial_cells
Caption: 30 to 100, according to the cell numbers. Subclusters expressing contradictory markers (Supplementary Data **2**)  Supplementary Data 2
Genes (10): EPCAM KRT18 KRT19 LIPF MUC1 MUC5AC PSCA S100P TFF1 TFF2

Column: 41467_2022_32627_MOESM5_ESM.xlsx-CellMarkers_in_main_cell_type-T_NK_cells
Caption: 30 to 100, according to the cell numbers. Subclusters expressing contradictory markers (Supplementary Data **2**)  Supplementary Data 2
Genes (5): CD2 CD3D CD3E CD3G CD7

Column: 41467_2022_32627_MOESM5_ESM.xlsx-CellMarkers_in_main_cell_type-Erythrocytes
Caption: 30 to 100, according to the cell numbers. Subclusters expressing contradictory markers (Supplementary Data **2**)  Supplementary Data 2
Genes (5): ALAS2 CA1 HBA1 HBA2 HBB

Column: 41467_2022_32627_MOESM5_ESM.xlsx-CellMarkers_in_main_cell_type-Mast_cells
Caption: 30 to 100, according to the cell numbers. Subclusters expressing contradictory markers (Supplementary Data **2**)  Supplementary Data 2
Genes (5): CPA3 GATA2 TPSAB1 TPSB2 TPSD1

Column: 41467_2022_32627_MOESM5_ESM.xlsx-CellMarkers_in_main_cell_type-Myeloid_cells
Caption: 30 to 100, according to the cell numbers. Subclusters expressing contradictory markers (Supplementary Data **2**)  Supplementary Data 2
Genes (6): AIF1 CD14 CD68 FCN1 MS4A7 S100A9

Column: 41467_2022_32627_MOESM5_ESM.xlsx-CellMarkers_in_main_cell_type-Endothelial_cells
Caption: 30 to 100, according to the cell numbers. Subclusters expressing contradictory markers (Supplementary Data **2**)  Supplementary Data 2
Genes (6): ACKR1 CD34 CLDN5 PECAM1 PLVAP VWF

Column: 41467_2022_32627_MOESM5_ESM.xlsx-CellMarkers_in_main_cell_type-Fibroblasts
Caption: 30 to 100, according to the cell numbers. Subclusters expressing contradictory markers (Supplementary Data **2**)  Supplementary Data 2
Genes (5): DCN DPT PDGFRA PDPN TRPA1

Column: 41467_2022_32627_MOESM5_ESM.xlsx-CellMarkers_in_main_cell_type-Smooth_muscle_cells
Caption: 30 to 100, according to the cell numbers. Subclusters expressing contradictory markers (Supplementary Data **2**)  Supplementary Data 2
Genes (5): ACTA2 ACTG2 COXFA4L2 MYH11 RGS5
